Gene lists read by software from the paper's tables and supplementary files (Rummagene). Names were converted to human gene symbols, whatever the organism studied; row order is not kept.

Genes (9): NFAT5, NFE2L2, NFKBIA, NR3C2, NRG1, PARP1, PLCG1, PTGES2, PTGS2
Column: 1752-0509-5-168-S4.XLS-Osmotic_Stress-Unnamed_4
Caption: For a complete list of nodes in each building block, see Additional File **4**  Additional file 4Tables showing the nodes contained in each building block that comprise the Cellular Stress Network  Click here for file

Paper: PMC3224482
